Gene lists read by software from the paper's tables and supplementary files (Rummagene). Names were converted to human gene symbols, whatever the organism studied; row order is not kept.

Genes (10): ACAD8 ACADS ACADVL ASS1 CBS CPT2 OTC PAH SLC22A5 SLC25A13
Column: 13073_2023_1199_MOESM7_ESM.xlsx-HGMD-Gene; 13073_2023_1199_MOESM8_ESM.xlsx-Sheet1-Unnamed_4
Caption: present in a pathogenic genotype (Additional file 4: Supplementary text 1A, 2B, Additional file **7**)  Additional file 7: Table S5. Quality confirmation of Select ClinVar variants, Full ClinVar variants, and Select HGMD variants present in a pathogenic genotype

Genes (7): ACADS ASS1 MMAB MMUT OTC PRODH SLC22A5
Column: 13073_2023_1199_MOESM7_ESM.xlsx-ClinVar-Gene

Genes (77): ACAD8 ACADM ACADS ACADSB ACADVL ACSF3 AHCY ALDH4A1 ARG1 ASL ASS1 AUH BCKDHA BCKDHB CBS CD320 CLPB CPS1 CPT1A CPT2 DBT DLD DNAJC19 ETFA ETFB ETFDH ETHE1 FAH FTCD GCDH GCH1 GNMT HADH HADHA HADHB HCFC1 HLCS HMGCL HPD HSD17B10 IVD LMBRD1 MAT1A MCCC1 MCCC2 MCEE MLYCD MMAA MMAB MMACHC MMADHC MMUT MTHFR MTR MTRR NAGS OAT OPA3 OTC PAH PCBD1 PCCA PCCB PPM1K PRODH PTS QDPR SERAC1 SLC22A5 SLC25A13 SLC25A15 SLC25A20 SLC7A7 SUCLA2 SUCLG1 TAT TCN2
Column: 13073_2023_1199_MOESM1_ESM.xlsx-Table_S1-ABCD4
Caption: We used GRCh38 genotypes from **1**  Additional file 1: Table S1. list of screened IEM genes and their associated disorders

Genes (5): ACADM CPT1A CPT2 MLYCD PAH
Column: 13073_2023_1199_MOESM5_ESM.xlsx-HGMD_2014-gene
Caption: criteria, which consisted of 2118 variants in 2020 (Fig. 1A). In accordance with the 201**5**  Additional file 5: Table S3. Variants removed due to 2015 BA1 guidelines

Genes (5): CPT1A MCCC1 MLYCD MMUT PAH
Column: 13073_2023_1199_MOESM5_ESM.xlsx-HGMD_2016-gene
Caption: criteria, which consisted of 2118 variants in 2020 (Fig. 1A). In accordance with the 201**5**  Additional file 5: Table S3. Variants removed due to 2015 BA1 guidelines

Genes (10): ACADM ACADVL CPT1A CPT2 HADHA MLYCD MTRR PAH PCCA SLC22A5
Column: 13073_2023_1199_MOESM9_ESM.xlsx-HGMD2014-Gene
Caption: variants led to the removal of 1 variant in 2014 and 2016 (Additional file **9**)  Additional file 9: Table S7. Variants removed due to 2018 updated BA1 guidelines

Genes (11): ACADVL CPT1A CPT2 HADHA MCCC1 MLYCD MMUT MTRR PAH PCCA SLC22A5
Column: 13073_2023_1199_MOESM9_ESM.xlsx-HGMD2016-Gene
Caption: variants led to the removal of 1 variant in 2014 and 2016 (Additional file **9**)  Additional file 9: Table S7. Variants removed due to 2018 updated BA1 guidelines

Genes (9): ABCD4 ACADVL CPT2 HADHA MLYCD MTRR PAH PCCA SLC22A5
Column: 13073_2023_1199_MOESM9_ESM.xlsx-HGMD2020-Gene
Caption: variants led to the removal of 1 variant in 2014 and 2016 (Additional file **9**)  Additional file 9: Table S7. Variants removed due to 2018 updated BA1 guidelines

Paper: PMC10347827
